Source: Rummagene, which extracts columns of genes from supplementary tables. Genes are given as human symbols even where the study used another organism, and not in the table's order.

Genes (5): IGF2BP1, DCAF13, MAEL, MRPL13, BRCA1
Column: JHE2021-9174055.nxml--Id
Caption: and |log2 fold change (FC)| ≥1. The differentially expressed genes (113) are given in **Table 1**  Univariate regression analysis resultsMRPL13DCAF13IGF2BP1BRCA1MAEL

Paper: PMC8545572
